Paper: PMC9956152
Source: Rummagene, which extracts columns of genes from supplementary tables. Genes are given as human symbols even where the study used another organism, and not in the table's order.

Column: genes-14-00348.nxml--Effects_of_Protein_Depletion_or_Reagent_Addition
Genes (30): BLM, BRCA1, BRCA2, DNA2, ERCC4, FANCD2, FANCM, FEN1, INO80, MRE11, MSH2, MSH3, MSH6, MUS81, NONO, OGG1, PARP1, PCNA, POT1, RAD51, RAD51AP1, RAD52, RECQL4, RFC1, RTEL1, SMARCAL1, TERF1, WRN, XPC, ZRANB3
